Source: Rummagene, which extracts columns of genes from supplementary tables. Genes are given as human symbols even where the study used another organism, and not in the table's order.

Genes (10): BNIP3, CMYA5, DAG1, GJA1, LAMA2, LPL, MYOZ2, NEXN, SCN5A, TTN
Column: gkw640.nxml--Gene
Caption: variants (Figure 6A), finding >500 common single-nucleotide polymorphism (SNPs) among the data (Supplementary Table S**1**)  Summary of disease-relevant SNPs in human cardiac Ago2 clustersBNIP3CMYA5DAG1GJA1LAMA2LPLMYOZ2NEXNSCN5ATTN

Genes (2086): A2M, AAK1, AAMDC, ABCA2, ABCC5, ABCC9, ABCD3, ABCD4, ABHD2, ABLIM1, ABR, ABT1, ABTB2, ACAA2, ACACA, ACADM, ACADVL, ACAT1, ACBD5, ACKR3, ACLY, ACO1, ACO2, ACOT2, ACSL1, ACSL3, ACSS2, ACTA1, ACTA2, ACTB, ACTC1, ACTG1, ACTN1, ACTN2, ACTN4, ACTR1A, ACTR2, ACTR3, ACTR8, ACVRL1, ADAM19, ADAM23, ADAM9, ADAMTS12, ADAMTS9, ADAR, ADCY5, ADCY6, ADD1, ADD3, ADGRA2, ADGRF5, ADGRL2, ADH5, ADI1, ADIPOR1, ADIPOR2, ADPRHL1, ADRB1, ADSL, AFDN, AFF1, AFF4, AFG3L2, AGFG1, AGK, AGL, AGT, AHNAK, AHR, AIFM1, AIG1, AIMP2, AKAP11, AKAP13, AKAP6, AKAP8, AKAP9, AKT1, ALAS1, ALDH1L1, ALDH2, ALDH5A1, ALDH6A1, ALDH9A1, ALDOA, ALDOC, ALPK3, AMOTL1, AMOTL2, ANK2, ANK3, ANKFY1, ANKMY2, ANKRD1, ANKRD2, ANKRD30BL, ANKRD46, ANKRD52, ANO5, ANP32A, ANP32E, ANXA11, ANXA5, ANXA6, ANXA7, AOPEP, AP1G1, AP2A2, AP2B1, AP3D1, APAF1, APBB1, APEH, APLNR, APLP2, APOBEC2, APOD, APOL2, APP, APPL1, AQP1, AQP7, ARCN1, ARF1, ARF4, ARF6, ARFGEF1, ARFGEF2, ARHGAP1, ARHGAP10, ARHGAP26, ARHGAP35, ARHGAP5, ARHGDIA, ARHGEF12, ARHGEF17, ARID1A, ARID2, ARID5B, ARIH1, ARIH2, ARL10, ARL6IP5, ARMCX3, ARMH3, ARPC1A, ARPC2, ARPC5, ARPP19, ARRDC4, ART3, ASAH1, ASB2, ASCC3, ASPH, ASPN, ASXL1, ATAD1, ATAD2B, ATF4, ATF6B, ATF7IP, ATMIN, ATOSA, ATP11B, ATP13A3, ATP1A1, ATP1A2, ATP1A3, ATP1B1, ATP2A2, ATP2B4, ATP5F1A, ATP5F1B, ATP5F1C, ATP5F1D, ATP5F1E, ATP5IF1, ATP5MC1, ATP5MC2, ATP5MC3, ATP5MG, ATP5MJ, ATP5MK, ATP5PO, ATP6AP2, ATP6V0A1, ATP6V0E1, ATP6V1C1, ATP6V1D, ATP6V1H, ATP8A2, ATPAF1, ATRN, ATXN10, ATXN2L, AUH, AZIN1, B2M, B3GALT2, B3GNT2, B4GALT1, BACH1, BAG2, BAG3, BAZ1B, BBS9, BCAM, BCL7B, BEX3, BICD1, BLCAP, BMP2K, BMPER, BMPR1A, BMPR2, BNIP2, BNIP3, BNIP3L, BPNT2, BRD4, BRWD1, BSG, BTBD1, BTBD3, BTG2, BTRC, BZW1, BZW2, C14orf180, C16orf95, C18orf32, C1QC, C1R, C1RL, C2orf76, C3, C5orf15, C7, C8orf44-SGK3, CAB39, CACNA1C, CACNA1D, CACNA2D1, CACNA2D3, CACTIN, CADM1, CALD1, CALM1, CALM2, CALM3, CALR, CALU, CAMK2D, CAMTA1, CAND1, CANX, CAP1, CAP2, CAPN2, CAPN7, CAPNS1, CAPRIN1, CAPZA2, CAPZB, CARD10, CASQ2, CAST, CAT, CAV1, CAV2, CAVIN1, CAVIN2, CAVIN4, CBFB, CCDC141, CCDC39, CCDC47, CCDC80, CCDC91, CCL2, CCN2, CCNB1IP1, CCND1, CCND2, CCNT1, CCNT2, CCSER2, CCT2, CCT4, CCT5, CCT8, CD151, CD164, CD34, CD36, CD46, CD47, CD55, CD59, CD63, CD74, CD81, CD9, CD93, CDC37L1, CDC42BPA, CDC42EP3, CDC50A, CDC73, CDH11, CDH13, CDH2, CDH5, CDIN1, CDK12, CDK18, CDKN1A, CDKN1B, CDS2, CEBPZ, CELF1, CELF2, CEP72, CFH, CFL1, CFL2, CFLAR, CHAMP1, CHCHD10, CHD4, CHD9, CHLSN, CHMP1A, CHSY3, CILP, CISD1, CITED2, CKAP4, CKB, CKM, CKMT2, CLASP1, CLCN3, CLEC14A, CLGN, CLIC4, CLIP1, CLK1, CLNS1A, CLPX, CLTA, CLTC, CLU, CLUH, CMPK1, CMTM8, CMYA5, CNBP, CNN1, CNN2, CNN3, CNOT11, CNOT4, CNTNAP2, COA1, COL12A1, COL15A1, COL1A1, COL1A2, COL21A1, COL24A1, COL27A1, COL3A1, COL4A1, COL4A2, COL5A2, COL5A3, COL6A1, COL6A2, COL6A3, COL8A1, COP1, COPA, COPB2, COPG1, COPS2, COPS3, COPS4, COPS8, COQ10B, COQ9, CORO1C, COX14, COX17, COX4I1, COX5A, COX5B, COX6B1, COX6C, COX7A1, COX7A2, COX7A2L, COX7B, COX7C, COXFA4, CPAMD8, CPD, CPEB3, CPEB4, CPED1, CPNE3, CPQ, CPVL, CRADD, CREB5, CREBRF, CRIM1, CRIP2, CRKL, CRY2, CRYAB, CRYM, CRYZ, CS, CSDE1, CSMD2, CSRP3, CST3, CTDP1, CTIF, CTNNA1, CTNNA3, CTNNAL1, CTNNB1, CTNND1, CTSA, CTSB, CTSD, CTSL, CUL5, CXADR, CXCL12, CXXC5, CYB5R3, CYBRD1, CYC1, CYCS, CYP1B1, CYP2J2, CYP4X1, CYRIB, DAAM1, DAD1, DAG1, DAGLB, DAPK3, DARS2, DAZAP2, DBI, DCBLD2, DCN, DCTN5, DCUN1D1, DCUN1D2, DCUN1D4, DDAH1, DDB1, DDI2, DDOST, DDR2, DDX17, DDX18, DDX24, DDX42, DDX5, DDX6, DECR1, DEDD2, DEGS1, DELE1, DES, DESI2, DGAT2, DGKB, DGKD, DGKI, DGLUCY, DGUOK, DHFR, DHPS, DHX15, DHX32, DHX9, DICER1, DIMT1, DIO2, DIP2C, DKK2, DKK3, DLAT, DLC1, DLD, DLG2, DLGAP4, DLL1, DLST, DMD, DNAAF9, DNAJA1, DNAJA3, DNAJB11, DNAJB14, DNAJB4, DNAJB5, DNAJB9, DNAJC10, DNAJC13, DNAJC15, DNHD1, DNM1L, DNM3, DOCK9, DPP10, DPY19L1, DPY19L2, DPYSL2, DPYSL3, DSCAML1, DSG2, DSP, DST, DSTN, DUSP1, DUSP3, DUSP8, DYNC1H1, DYNC1LI2, DYNC2I1, DYNLL2, DYNLT1, DYRK1A, DYRK2, DYSF, ECHS1, ECI1, ECPAS, EDF1, EDIL3, EEF1A2, EEF2, EEIG1, EFCAB11, EFEMP1, EFR3A, EGLN3, EGR1, EID1, EIF1, EIF1AX, EIF1AY, EIF1B, EIF2B5, EIF2S3, EIF3A, EIF3G, EIF3I, EIF3K, EIF3L, EIF4A2, EIF4EBP2, EIF4G1, EIF4G2, EIF4H, EIF5, EIF5A, EIF5B, ELAC2, ELAVL1, ELF1, ELN, ELOVL5, EMCN, EMP2, ENG, ENO1, ENO3, ENPP4, EOGT, EPAS1, EPC1, EPDR1, EPG5, EPHA2, EPHA3, EPHA6, EPHX1, EPRS1, EPS15, EPS8, ERBB4, ERC1, ERGIC1, ESYT2, ETF1, ETFA, ETFDH, ETS1, ETS2, EXOC1, EXOC4, EXOC6B, EYA4, EZR, F2R, F3, FABP3, FABP4, FAM110B, FAM120A, FAM135A, FAM177A1, FAM222B, FASTKD1, FAT1, FBLN1, FBLN5, FBN1, FBXO3, FBXO32, FBXO34, FBXO40, FBXW11, FCHO2, FCHSD2, FEM1B, FEM1C, FERMT2, FGD6, FGF1, FGF12, FH, FHIP2A, FHL1, FHL2, FHOD3, FIGN, FILIP1, FILIP1L, FITM1, FITM2, FLII, FLNA, FLNC, FLT1, FMC1-LUC7L2, FMN1, FMO5, FMOD, FN1, FN3K, FNDC3A, FNDC3B, FNIP2, FOS, FOXP1, FOXP2, FRZB, FSTL1, FTH1, FTL, FUBP1, FUBP3, FUCA1, FUCA2, FUS, FXR1, FXYD2, FYCO1, FYTTD1, FZD4, FZD8, G3BP1, G3BP2, GAB1, GAB3, GABARAPL1, GALNT1, GANAB, GAPDH, GAREM1, GASK1B, GATA4, GATA6, GATM, GBA2, GBE1, GCLC, GCNT2, GDI1, GDI2, GEM, GFM1, GFM2, GFOD1, GFRA1, GHITM, GIGYF2, GIPC2, GJA1, GJA3, GLP1R, GLRX3, GLS, GLUD1, GLUL, GLYR1, GMFB, GNA12, GNAI2, GNAS, GNB1, GNG12, GNG5, GNL2, GNPTAB, GNS, GOLGA3, GOLGA4, GOLGA5, GOLIM4, GORASP2, GOT1, GOT2, GPD1L, GPHN, GPI, GPNMB, GPRC5B, GPX3, GRB10, GRIA3, GRID1, GRID2, GRIK3, GRIN2B, GRINA, GRM1, GRM7, GRPEL1, GRSF1, GSK3B, GSKIP, GSN, GSPT1, GSTCD, GSTO1, GSTP1, GTF2B, GTF2F2, GUCY1A1, GYG1, GYS1, H1-10, H1-2, H2AZ2, H2BC21, H3-3B, H4C5, HACD1, HADH, HADHA, HADHB, HAGH, HAND2, HARS1, HBEGF, HBP1, HBS1L, HDAC2, HDAC5, HDAC8, HDHD5, HDLBP, HEATR3, HECA, HECTD1, HEG1, HERC1, HERC3, HEXA, HIC1, HIGD1A, HIGD2A, HIPK1, HIPK2, HIPK3, HIVEP1, HK1, HLA-A, HLA-B, HLA-DRA, HLA-E, HLTF, HMBOX1, HMGB2, HNRNPA0, HNRNPA2B1, HNRNPDL, HNRNPH1, HNRNPH2, HNRNPH3, HNRNPK, HNRNPL, HNRNPU, HOMER1, HOOK2, HOOK3, HPCAL1, HRC, HSBP1, HSD17B4, HSDL2, HSP90AA1, HSP90AB1, HSP90B1, HSPA1A, HSPA4, HSPA5, HSPA8, HSPA9, HSPB1, HSPB6, HSPB7, HSPB8, HSPG2, HSPH1, HTRA3, HUWE1, HYOU1, IARS2, IBTK, IDH2, IER3, IFI16, IFI44L, IFITM3, IGF1, IGF1R, IGF2, IGF2R, IGFBP3, IGFBP5, IGFBP7, IL6ST, ILK, IMMT, IMPA1, INPP4B, INPP5A, INS-IGF2, INSC, INSR, IPO5, IPO7, IQCJ-SCHIP1, IREB2, IRF2BP2, IRS2, ISCU, ISLR, ISOC1, ITFG1, ITGA1, ITGA3, ITGA5, ITGA7, ITGAV, ITGB1, ITGB1BP2, ITM2B, ITM2C, ITPR1, IVNS1ABP, JAG1, JAK2, JAZF1, JCAD, JPH2, JUN, JUNB, JUND, JUP, KALRN, KANK1, KANSL2, KAT8, KBTBD2, KCNIP4, KCNK1, KCNQ3, KCTD12, KDELR2, KDM3A, KDM4A, KDM4C, KHDC4, KHDRBS1, KIAA0232, KIDINS220, KIF13A, KIF1B, KIF5B, KIFAP3, KIFBP, KLC1, KLF2, KLF9, KLHDC2, KLHL24, KLHL31, KLHL7, KMT2C, KPNA3, KPNA4, KPNA6, KPNB1, KSR2, KTN1, LAD1, LAMA2, LAMA4, LAMB1, LAMB2, LAMC1, LAMTOR1, LAP3, LAPTM4A, LAPTM4B, LARGE1, LARP1, LARP4, LATS1, LBH, LCLAT1, LCMT1, LCOR, LDB2, LDB3, LDHB, LETM1, LGALS1, LGALS3, LGALS3BP, LGALS8, LHFPL2, LHFPL6, LIFR, LIMCH1, LIMS2, LIN7A, LIN7C, LMNA, LMO7, LMOD2, LMOD3, LMTK2, LNPEP, LPL, LPP, LRCH1, LRIG1, LRIG3, LRP1, LRP1B, LRP5, LRPPRC, LRRC2, LRRC28, LRRC49, LSM14A, LSM14B, LTBP1, LTBP2, LTBP4, LUC7L3, LUM, LURAP1L, LYPLAL1, MACF1, MACROD2, MACROH2A1, MACROH2A2, MAEA, MAGED2, MAGI2, MAGT1, MAN1A2, MAN2A1, MAOA, MAP1A, MAP1B, MAP2K4, MAP3K2, MAP3K20, MAP4, MAP4K3, MAPK1, MAPKAP1, MAPKAPK2, MAPKAPK3, MAPRE2, MARCHF1, MARCHF5, MARCHF6, MARCHF7, MARF1, MARK3, MARK4, MASP1, MAST2, MAST4, MAT2A, MAT2B, MATR3, MAX, MB, MBD2, MBNL1, MBNL2, MCAM, MCCC1, MCCC2, MCF2L, MCFD2, MCL1, MCM3, MCM9, MDH1, MDH2, MED12L, MED13, MED14, MED23, MED26, MEF2A, MEF2D, MEOX2, MESD, METAP2, METTL17, MEX3C, MFGE8, MFN2, MGAT4B, MGAT5, MGLL, MGP, MGST3, MIA3, MICAL2, MICU1, MID1, MIDN, MIGA1, MIMS2, MINDY2, MITF, MKNK2, MLEC, MLIP, MLLT10, MLYCD, MMADHC, MMP2, MMUT, MOAP1, MOB1A, MOB2, MORF4L2, MPC1, MPC2, MPHOSPH8, MPRIP, MRAS, MRC2, MRFAP1, MRPL15, MRPL19, MRPL3, MRPL32, MRPL35, MRPS23, MRPS27, MRPS35, MRPS7, MRTFB, MSI2, MSN, MSRB3, MT-ATP6, MT-ATP8, MT-CO1, MT-CO2, MT-CO3, MT-CYB, MT-ND1, MT-ND2, MT-ND4, MT-ND4L, MT-ND5, MT-ND6, MTDH, MTFR1L, MTNAP1, MTPN, MTURN, MTUS1, MTX2, MXD4, MXRA7, MYADM, MYBPC3, MYDGF, MYH10, MYH11, MYH6, MYH7, MYH7B, MYH9, MYL12A, MYL12B, MYL2, MYL3, MYL4, MYL6, MYL7, MYL9, MYLK, MYLK3, MYO18A, MYO18B, MYO1C, MYOCD, MYOM1, MYOM2, MYOM3, MYOZ2, MYPN, MYRIP, MYZAP, NAA35, NAALADL2, NACA, NAMPT, NAP1L1, NAP1L4, NARS1, NAV1, NBEA, NCAM1, NCEH1, NCK2, NCKAP1, NCOA2, NCOA4, NCOA7, NCOR1, NCOR2, NDFIP1, NDFIP2, NDN, NDRG1, NDRG2, NDRG4, NDUFA1, NDUFA10, NDUFA12, NDUFA5, NDUFA6, NDUFA8, NDUFAB1, NDUFAF3, NDUFB2, NDUFB3, NDUFB4, NDUFB5, NDUFB6, NDUFB9, NDUFS1, NDUFS2, NDUFS3, NDUFS6, NDUFS8, NDUFV1, NDUFV2, NDUFV3, NEBL, NEDD4L, NEDD9, NEK7, NES, NET1, NEXN, NF1, NFAT5, NFE2L1, NFE2L2, NFIA, NFIB, NFIC, NFX1, NHLRC2, NIBAN1, NID1, NID2, NIPSNAP2, NIPSNAP3B, NMRK2, NMT1, NNT, NOAZFP, NOL4L, NOP56, NOTCH3, NPC2, NPEPPS, NPLOC4, NPPA, NPPB, NPTN, NR3C1, NR4A1, NRAP, NRARP, NRP1, NTM, NTN4, NUAK1, NUCB1, NUCKS1, NUCLEOLIN, NUP155, NUP214, NUP58, OAZ1, OBSCN, OCIAD1, ODC1, OGDH, OGN, OGT, OPA1, ORC2, OS9, OSBP, OSBPL10, OSBPL1A, OSBPL8, OSBPL9, OST4, OTUD1, OTUD4, OXA1L, OXCT1, PABPC1, PAFAH1B1, PAFAH1B2, PAIP2, PAIP2B, PALLD, PALMD, PALS1, PAM, PANK3, PAPPA, PARK7, PARM1, PARN, PARP1, PARP14, PATJ, PBX2, PCBD2, PCBP1, PCBP2, PCBP3, PCCA, PCCB, PCDH1, PCDH7, PCGF5, PCGF6, PCM1, PCMTD1, PCNX1, PCSK2, PCYOX1, PDCD10, PDCD4, PDCD6IP, PDCD7, PDE10A, PDE12, PDE1C, PDE3A, PDE4DIP, PDE7A, PDGFRB, PDHA1, PDHB, PDHX, PDIA6, PDK1, PDK2, PDK3, PDK4, PDLIM1, PDLIM3, PDLIM5, PDP1, PDS5B, PDZD2, PEA15, PEAK1, PEBP1, PER1, PERM1, PFKFB2, PFKM, PFKP, PFN1, PGAM2, PGAP4, PGM1, PGM5, PGRMC2, PHACTR1, PHAX, PHB1, PHC3, PHF10, PHF20L1, PHF8, PHKA1, PHKB, PHLDB2, PHTF2, PIAS1, PIAS2, PICALM, PID1, PIK3CB, PIK3R1, PIK3R4, PIKFYVE, PINK1, PITPNB, PITPNC1, PITRM1, PJA2, PKD2, PKIA, PKM, PKP2, PLAA, PLCB1, PLCE1, PLCL1, PLCXD2, PLCXD3, PLEC, PLEKHA1, PLEKHA5, PLIN2, PLIN4, PLK2, PLN, PLPP1, PLPP3, PLS3, PLTP, PLXNB2, PMP22, PMPCA, PMPCB, PNISR, PNPLA2, PNPLA8, PNRC1, PNRC2, PODXL, POLR2C, POLR2L, POLR2M, POLR3E, POPDC2, POR, POSTN, POT1, POU2F1, POU2F2, PPARGC1A, PPFIA1, PPFIBP1, PPIA, PPIB, PPID, PPIG, PPIP5K2, PPM1A, PPM1H, PPM1K, PPP1CB, PPP1CC, PPP1R12A, PPP1R12B, PPP1R14C, PPP1R15B, PPP1R3A, PPP1R3C, PPP2CA, PPP2CB, PPP2R1A, PPP2R1B, PPP2R2B, PPP2R5A, PPP2R5C, PPP3CB, PPP4R2, PPP4R3A, PPP6R3, PPTC7, PRDM10, PRDM16, PRDX1, PRDX5, PRELP, PREPL, PRKAA1, PRKAA2, PRKACA, PRKAG2, PRKAR1A, PRKAR2B, PRKCE, PRKCSH, PRKDC, PRKG1, PRNP, PROS1, PROX1, PRPF40B, PRPF8, PRR14L, PRUNE2, PSAP, PSEN2, PSMA3, PSMB1, PSMB2, PSMB3, PSMB4, PSMB5, PSMB7, PSMB8, PSMC2, PSMD11, PSMD8, PSME3, PSMF1, PTBP1, PTCD3, PTDSS2, PTGDS, PTGFRN, PTGIS, PTK2B, PTMS, PTN, PTPA, PTPN21, PTPN3, PTPN4, PTPRJ, PTPRM, PTPRN2, PTTG1IP, PUM1, PUM2, PURA, PXDNL, PXN, PXYLP1, PYGB, PYURF, QKI, RAB11A, RAB11B, RAB12, RAB14, RAB1A, RAB1B, RAB21, RAB23, RAB2A, RAB33B, RAB3D, RAB3GAP1, RAB5B, RAB7A, RABGAP1L, RAC1, RACK1, RADIL, RAI1, RALGAPA2, RAMP1, RAN, RANBP2, RAPGEF2, RARB, RASA1, RASAL2, RASGEF1B, RASGRP3, RASSF3, RASSF8, RB1, RB1CC1, RBBP6, RBBP7, RBFOX2, RBL2, RBM20, RBM24, RBM38, RBMX, RBPMS, RBPMS2, RC3H2, RCAN2, RCN2, RCOR1, RDX, REEP3, REEP5, RELN, REPS1, REST, RETREG1, REXO2, RFLNA, RFTN1, RGL1, RGMA, RGS3, RGS5, RHOA, RHOB, RHOBTB1, RHOBTB3, RHOQ, RHOT1, RICTOR, RIMOC1, RIOK3, RMDN1, RMND5A, RNASE1, RNF114, RNF115, RNF122, RNF14, RNF149, RNF185, RNF220, RNF24, RNGTT, RO60, ROR1, RPA2, RPL11, RPL13, RPL17-C18orf32, RPL23, RPL27A, RPL3, RPL30, RPL3L, RPN1, RPN2, RPS12, RPS14, RPS20, RPS4X, RPS6KA2, RPS6KB1, RPS8, RRAGA, RRAGD, RRBP1, RSRP1, RTCB, RTN4, RUNX1, RWDD1, RYR2, S100A1, S100A10, S100A6, S1PR1, SACS, SAMD4A, SAMD8, SAP18, SAR1A, SAR1B, SARAF, SBDS, SCAF11, SCAMP1, SCAPER, SCARA5, SCARB1, SCARF2, SCFD1, SCHIP1, SCN2B, SCN5A, SCN7A, SCOC, SDC2, SDCBP, SDHA, SDHB, SDHC, SEC16A, SEC22B, SEC23A, SEC24B, SEC24C, SEC31A, SEC31B, SEC62, SECISBP2L, SELENOP, SELENOT, SEMA3C, SEMA4C, SEMA5A, SENP2, SEPTIN11, SEPTIN7, SEPTIN9, SERBP1, SERINC1, SERINC3, SERPINB1, SERPINB6, SERPINE2, SERPINF1, SESN1, SF3B1, SF3B3, SFRP1, SFXN1, SGCA, SGCB, SGCD, SGCG, SGK3, SGMS2, SGPL1, SH2B3, SH3D19, SH3PXD2A, SH3RF3, SH3TC2, SHANK2, SHANK3, SHOC2, SIAE, SIAH2, SIPA1L3, SKA2, SKIL, SKP1, SLAIN2, SLC11A2, SLC12A4, SLC16A1, SLC16A7, SLC16A9, SLC19A2, SLC20A2, SLC25A12, SLC25A3, SLC25A30, SLC25A36, SLC25A4, SLC25A43, SLC25A5, SLC27A6, SLC29A1, SLC2A4, SLC30A1, SLC30A9, SLC38A1, SLC38A2, SLC38A7, SLC39A11, SLC39A14, SLC40A1, SLC41A1, SLC44A2, SLC49A4, SLC4A3, SLC5A1, SLC6A6, SLC71A1, SLC8A1, SLC9A9, SLCO5A1, SLIT2, SLK, SLMAP, SLX4IP, SMAD1, SMAD2, SMAD5, SMAD6, SMAD9, SMARCA1, SMARCA2, SMARCA4, SMARCA5, SMC1A, SMOC2, SMPX, SMU1, SMURF2, SMYD1, SMYD2, SNAPC3, SNAPIN, SND1, SNN, SNRK, SNRNP200, SNRPC, SNTA1, SNU13, SNURF, SNX19, SNX2, SNX5, SNX9, SOD1, SOD2, SON, SORBS1, SORBS2, SORCS2, SORCS3, SORT1, SOS2, SOX18, SP110, SP4, SPAG9, SPARC, SPARCL1, SPATA20, SPCS3, SPDYA, SPG7, SPHKAP, SPIN1, SPOCK1, SPOCK3, SPOPL, SPPL2A, SPPL3, SPRED1, SPRY1, SPTAN1, SPTBN1, SQSTM1, SREBF1, SRGN, SRL, SRPX, SRRM2, SRRM4, SRSF1, SRSF5, SRXN1, SS18, SSBP2, SSR1, ST3GAL1, STAG2, STARD13, STARD7, STAT3, STAU1, STK38L, STOM, STRN, STRN3, SUB1, SUCLA2, SUCLG1, SUCO, SUFU, SUMO3, SUN1, SVIL, SYDE2, SYNE2, SYNJ2BP-COX16, SYNM, SYNPO, SYNPO2, SYNPO2L, SYPL1, TAB2, TACC2, TAF15, TAF1D, TAF7, TAFA5, TAGLN, TANC1, TAOK1, TARDBP, TARS1, TASOR2, TAX1BP1, TBC1D4, TBC1D8, TBL1XR1, TBX20, TCAF1, TCAP, TCF25, TCF4, TCF7L1, TCP1, TCP11L2, TECPR2, TECR, TECRL, TENM2, TENT5A, TEX2, TEX36, TFG, TGFBR2, TGIF1, TGM2, TGOLN2, THADA, THBD, THBS1, THBS4, THOC1, THRAP3, TIMP2, TIMP3, TINAGL1, TJP1, TLCD4, TLCD4-RWDD3, TLE5, TLL2, TLN1, TLN2, TLR4, TM4SF1, TM9SF2, TM9SF3, TMBIM6, TMED10, TMED5, TMEM120A, TMEM123, TMEM143, TMEM167A, TMEM182, TMEM245, TMEM248, TMEM258, TMEM47, TMEM65, TMEM70, TMEM94, TMLHE, TMOD1, TMT1A, TMX2, TNFAIP1, TNFRSF11B, TNKS2, TNNC1, TNNI3, TNNT2, TNPO1, TNRC6A, TNRC6B, TNRC6C, TNS1, TNS3, TNXB, TOB1, TOB2, TOM1, TOM1L2, TOMM7, TOMM70, TOR1AIP2, TP53INP1, TP53INP2, TPM1, TPM2, TPP1, TRAK1, TRAK2, TRAM1, TRAPPC9, TRDN, TRIB1, TRIM23, TRIM44, TRIM54, TRIM63, TRIP12, TRPS1, TSC2, TSC22D1, TSC22D2, TSEN15, TSPAN12, TSPAN3, TSPAN5, TSPAN9, TSPEAR, TSPYL1, TTN, TUBA4A, TUBB, TUBB4B, TUSC2, TUSC3, TWSG1, TXLNB, TXNIP, TXNL1, TXNRD1, U2AF1, UBA1, UBA2, UBAC1, UBB, UBC, UBE2B, UBE2D1, UBE2D2, UBE2G1, UBE2H, UBE2K, UBE2O, UBE2R2, UBE2V2, UBE4A, UBL3, UBN2, UBQLN2, UBR3, UGCG, UGP2, UHMK1, UNC45B, UNC50, UNC5B, UNC80, UQCC1, UQCR11, UQCRB, UQCRC1, UQCRC2, UQCRH, USO1, USP11, USP13, USP15, USP2, USP22, USP28, USP46, USP47, USP53, USP9X, UTRN, VAMP2, VAMP3, VAPA, VAV2, VCL, VCP, VDAC1, VDAC2, VDAC3, VGLL4, VIM, VIRMA, VLDLR, VMP1, VPS13A, VPS13C, VWA8, VWF, WAC, WARS1, WBP2, WDR1, WDR27, WDR37, WDR74, WIPI1, WNK1, WNK2, WSB1, WSB2, WWC3, XIRP1, XIRP2, XPNPEP3, XPO1, XPO4, XPO7, XPR1, XRCC5, XRCC6, XRN1, YAP1, YBX3, YLPM1, YME1L1, YOD1, YTHDF1, YTHDF3, YWHAB, YWHAE, YWHAG, YWHAQ, ZBTB18, ZBTB20, ZBTB38, ZBTB43, ZBTB47, ZCCHC14, ZEB1, ZEB2, ZFAND3, ZFAND5, ZFAND6, ZFHX3, ZFP36, ZFP36L1, ZFP36L2, ZFR, ZMYND11, ZNF106, ZNF385B, ZNF462, ZNF512B, ZNF532, ZNF622, ZNF644, ZNF710, ZNF91, ZYG11B, ZYX
Column: supp_gkw640_nar-01541-h-2016-File009.xlsx-Table_S4_Cluster_sumamry-Unnamed_13
Caption: SUPPLEMENTARY DATA

Paper: PMC5009757 (part 1 of 4)
